Paper: PMC6415956 (part 5 of 5)
Source: Rummagene, which extracts columns of genes from supplementary tables. Genes are given as human symbols even where the study used another organism, and not in the table's order.

Column: aau7887_Table_S1.xlsx-Table_S1_3_KO_D3_lower-Associated_Gene_Name
Caption: Table S1.1
Genes (1564): CAPNS1, FOSL2, SYTL3, ADRA1A, GRAMD2B, OXT, S100A10, TMEM26, SELENOV, DRC8, TSPYL2, ITGB1BP2, ACADL, SOX14, CAB39L, LRRC61, PCSK1N, ZMYND11, C12orf75, FOXP1, TRIO, NETO1, IL17RE, GATB, NXPH4, KMT5A, PET100, EXOSC8, C2CD2, SLC24A2, HSPA4L, TRPM5, KTI12, CABLES1, CCR4, ZNF615, AFP, RNF225, MKRN3, WDR24, B4GALT4, AKR7L, PLK2, DPPA2, DRD2, FGF1, CBFA2T3, ZNF85, TMEM45B, PCDHB14, SMOX, IRS2, GTF2H1, NR1D1, GPR17, YOD1, ICA1L, RTCA, S100A1, INHBB, SAMHD1, TRIB3, RAB39B, GPR158, PARP9, FAM20A, H2BC12, PRLR, SYN1, IL19, NEK10, MANEAL, GADD45G, NECTIN3, CTRB1, SH3BP4, EEA1, PWP2, CIMAP2, ADAM28, CNOT4, SLMAP, SFN, PRR19, PTPRT, RNF39, ZSWIM3, SKIL, ASS1, MCUB, UTP3, FGF2, NLRP9, KCNMA1, CIITA, EMX1, SPATA25, ADM, H3C6, PLAU, IRX4, ST6GALNAC2, SHISA5, IZUMO1, RRP1B, TACR3, NDUFB9, TMEM198, EXPH5, WDPCP, RNF128, CORIN, PRSS22, KCNA1, SLTM, NR3C2, RAPGEF1, PCDHAC1, POU6F1, RAPSN, SVOPL, SULT6B1, BTG1, ABHD4, JUN, CALB1, KCNG3, BRINP1, NQO1, DOCK2, PLPP2, B3GALT5, CALCA, KPNA4, SMS, SEMG1, CNTN5, LGALS9, UPF2, PRPF38B, LIMS2, TCHH, TENT5A, HEXA, F2, MFSD6, ANK1, PHLDA2, P4HTM, TGFB1I1, CNGA3, AIG1, CXCL16, SOSTDC1, SFXN3, CTH, ADPRHL1, GEM, NBDY, SLC35F2, SRSF8, OTUD6B, BIK, FRMD1, NR4A1, ZNF613, FAM133B, PANX2, ANKRD13B, ALDH8A1, TARS1, RGL3, MXRA7, MAFF, OPCML, PNN, SOCS4, CCDC73, ABTB2, GDF9, ZBTB32, RASEF, SERTAD1, HTRA4, ABHD5, HS3ST5, SLCO3A1, LIF, PRNP, EDEM2, PPM1E, DDIT3, PSMA6, SARM1, ETS2, TRIML2, ELF1, FAM209A, SAMD11, BCAM, CXCL1, GSE1, B3GALT1, BHLHE22, TMEM236, KLB, GTF3C6, LCT, EFCAB9, HSPB8, ZXDB, ERBB3, ARID5B, PKNOX1, TMEM158, PRKAR1B, ATP5IF1, CD14, SPTSSA, RPS10, FBXW11, CYP2C18, PCDHGA3, ABCC2, PCNT, CDC42BPA, MOCOS, SCG2, SOWAHD, LANCL2, FLI1, ANKRD34B, RNF6, PRR5L, SCGB3A2, FNDC7, BSN, GADD45A, PGPEP1L, ARAP2, KLK1, NEDD4, MARK1, ABCG1, TMPRSS9, DPP4, RNF212, TXNDC12, RARRES2, SYF2, ABCA1, LDOC1, PNMA6A, CYP4X1, INHBA, RASL11A, TSPEAR, RRAD, DNAH12, BCL11A, ELAVL2, MMP16, MSH4, ESRP1, FAM110C, RGS6, ZNF431, AR, LDHAL6A, ANO1, LMNA, ADI1, MMRN2, OR7D2, DCUN1D2, GNG8, ZNF860, PCDHB5, SH3RF1, TSPYL1, MMP1, MX2, SMG7, DUSP4, FXYD4, TRIM26, POPDC2, ITGB8, CLEC5A, MFAP3L, MMP10, DGKB, PCDH11X, TMEM200C, ZNF425, SERPINE3, ZNF512B, ZNF263, GRK7, NEFH, LAD1, CALN1, VEGFA, ZNF92, ASB14, CADPS, LRATD1, ELOVL7, SPINT1, RAB19, SCN3B, SACK1E, GRB7, TLX2, EFNA1, UBC, LRRC37A3, VSIG10, RIMS1, IDH3A, CCDC169, SMCO2, LRP11, CCR8, LASP1, FOSL1, OGFRL1, BICDL2, SLC38A9, SLC35F4, TMPPE, TES, NAAA, ADM5, TRIM54, FAM229A, ACTL8, MCTP1, COBLL1, IL6ST, RXFP1, TMEM163, CRIM1, SPAAR, TLE2, HSPA6, CHSY3, ANXA1, NTNG1, TBX3, AIFM2, NPPC, SPIN2A, KLF4, FIZ1, GJB2, SMARCA2, HEPHL1, DDX43, ZFAND2A, TRIM74, SELENOT, NLGN4X, GTF2IRD2, MUC6, FBXO25, TMLHE, LMOD2, CEACAM19, PRSS51, CD160, ZC3H12D, KIF1A, ZNF93, LGALS3, OSR2, CSNK1A1, ADRA2A, CELF2, TRIB1, HSD17B6, BSCL2, AHR, CDKN2B, SPIN4, RTN4, CACNG8, OTX2, PTMA, NENF, MAP3K19, SLC25A21, NTM, SLC47A2, NDUFAF5, CADPS2, MXD1, HEY1, SMIM10L2A, EMP1, ACTG2, SPMIP10, GRIK2, ANKK1, SPATA21, ECRG4, RASD1, PAG1, GATA3, PTPRN, GARIN2, BAG3, XKR7, PCDHB4, GRIN2B, BST1, AREG, ANXA2, B3GNT5, TEX14, PTPRR, SDC4, SYT10, MPZL3, VIL1, SP9, OIT3, SGCG, NXNL2, AP3B2, UPP1, U2AF1, TF, MRC1, PPM1B, GABRP, PLP2, PTH2R, SLC37A1, SMAD7, DIO2, SERPINB8, SNX31, PTHLH, SNTG2, FEZF2, DNAAF8, CFAP100, CFB, ATAD3C, IDNK, CLCF1, DCPH1, SYT4, B3GNT4, MARVELD2, BID, MAFK, SYT2, GAR1, TBX1, MEF2D, INSM1, CNGA1, FREY1, MRPS35, ELOVL4, NHSL1, SLC35A2, SHBG, S1PR1, DCAF4L1, SFRP1, ZNF114, FAM184B, CCDC120, PRRG4, MARVELD3, PLA2G12B, PLEKHF2, EPN3, LRIT3, TSHZ3, CCN2, MTNR1A, LRRN4CL, SPNS2, TRIM8, WWTR1, PDP1, PHKA1, MAP7, TXNL4B, NPAS2, CTSF, CXCL3, DENR, MT1H, TMEM70, RPL37, DNAJC2, HLX, LRRC8C, SH3BGRL, ANKRD34A, LRP1B, GATA2, BRPF3, DHRS2, KL, SPARC, SYP, CHGA, SNED1, TWIST1, PROZ, GPR35, NIBAN1, KDF1, TNFRSF12A, H2BC21, SHH, PHGDH, MRLN, PTGER3, ERVFRD-1, TPM2, HSF2BP, TMEM171, MYLK2, BCL7B, HSPA1B, COL8A1, CAV2, BICD1, ZNF304, ALPG, CAVIN1, TMEM254, CRHBP, RTL9, VTN, BHLHE40, NDUFAF7, KLHL2, QRFP, KLKB1, POFUT2, ACOX1, S100A11, FGD4, SEC24A, HR, SPINK5, NAP1L3, CCN1, PRDM11, SLC22A4, SOX3, CFAP95, ICOSLG, GOLM2, TTC36, JADE2, DCDC2C, EIF2AK3, SLC23A1, TCF7L1, FOXD3, H4C9, GPR160, OSGIN2, UXS1, C1orf94, GRIK3, ADAMTS8, ALDH1L2, UPK3B, CREG2, MRPL22, DIP2A, DOK3, TJP2, PANK2, FERMT1, FAM78B, PPP1R13B, MMP21, POU2F3, FZD8, HOXD13, SGMS2, GPAT3, CHRNB2, ZDHHC22, TMEM86B, WNT9A, SLC4A10, KCNC2, OPRD1, MAL2, NCMAP, DTNA, SAFB2, MKX, KCNT1, KIAA0319, CNN1, MTRF1L, MET, PTPN12, TRIM29, SLC25A44, SFTPB, CEP295NL, PTPRN2, NPTXR, SPATS2L, NFIB, BARX1, SLC16A10, EDIL3, SPHK1, ZSWIM8, SMPD4, RFLNB, GNA14, AGER, ULBP2, CNTNAP5, SPSB3, ADCY8, RGS20, USP53, TRIM58, HOOK1, TMSB4Y, ARHGAP31, SIX2, ELL2, PLD6, CD79A, PCDHGB3, PCDHGA7, ZFP92, LRATD2, PEX5L, SLC22A2, SLC22A3, ARSJ, KLHL35, CNIH3, MAFB, NCF2, RABEP2, CUZD1, ATG14, INHBE, SLC39A6, STX3, APBA1, TFG, PKIA, LRRC3B, RTN4RL2, MROH2A, TMEM184A, SNTG1, YY1AP1, CALHM2, RGS2, IGFBP6, MT1E, SOCS6, SLA2, MRPL4, COLEC11, C16orf54, TAC1, AMN, MBOAT1, MFGE8, ADCY10, CSRNP1, F3, PCBD1, PLA2G10, MLPH, CDKL1, KCNJ2, SAP18, ADGRF3, TMEM121B, CD8A, CPEB4, ATP1B1, SPMIP3, UBXN8, NUP210L, SYT11, CH25H, IGSF5, ARL14, THAP1, GZMM, TENT5B, ID1, UTP14A, DACT2, SH3YL1, INA, YJEFN3, CYP2C8, PROX2, SPP1, TCERG1L, PCDHB15, SHISA2, SCT, EMP3, FOXD1, GOLGA7B, MMP3, ESRP2, FABP3, PCDHB16, NABP1, C7orf57, CFAP410, ARMCX5, RIGI, NPC1L1, FEZF1, REXO2, RPS4Y1, CHGB, SLC14A2, CCDC59, BNC1, TRIM9, ADCY1, SLC6A7, GUCY1A2, USP43, SEPHS1, ZHX1, TM6SF1, TLE5, THSD7A, GPR27, SHMT2, PKP2, GAP43, PPL, AMMECR1, DRGX, FHDC1, FAM131B, NAV3, PHYHIPL, CYP3A5, IL15, PRDM14, CDC50B, TSLP, CHRNA9, CPLX1, KIF5A, SLC49A4, PTTG1IP, COL4A3, ZNF469, WTIP, CREB5, P2RY11, STXBP5L, ZNF674, SMAGP, SERPINA10, RNF133, ANKHD1-EIF4EBP3, FOXI2, LILRB3, HRK, CMPK2, TMEM38A, KIAA2012, DNAH17, GATD3, AK5, SLC25A4, DRC11L, GLIPR2, PCP4L1, RAB7B, NIPAL1, DLL4, ATF3, ARMCX1, JAK1, TFE3, PDLIM2, DUSP2, ST8SIA3, TADA2B, EGLN3, DOCK5, BIRC3, SVEP1, ARGFX, ELF4, LETM2, RUNX1, RRP1, PLPP1, CNTD1, ARRDC3, NEXN, WDR4, CHRDL2, HCN4, ATF5, TMC1, PDXK, MCU, RABGAP1L, GARIN1A, PXN, BAMBI, TINCR, CHST3, H2AC6, ECT2L, EPHA6, NBPF20, KLF5, TMEM200A, ZNF461, PTGER2, ZNF572, FUNDC1, DNAAF1, CHIC2, CPAMD8, C20orf204, MT2A, DLGAP3, MITF, CASS4, PDLIM1, DPEP3, PMAIP1, IGF2, FZD5, ZNF75D, PCDH11Y, CKMT1A, CCNA1, EIF3J, NIM1K, CHRM5, CAT, UBALD1, STC2, SLC4A11, LAMTOR3, IFNGR2, ST14, PTCHD1, TMEFF2, MSRA, RAMP2, KCTD5, PLA2G4C, GLB1, CPM, PRDM8, ITPR3, ZNF296, NAT16, ALCAM, COPS9, CDCP1, UTF1, APELA, TSPAN7, ELF3, LY6H, CD109, MAPK8IP2, NAALADL1, ITPR2, SELPLG, TEX264, CAVIN3, RPL17, SPI1, LRRTM3, RAB30, MSANTD1, CYP2J2, SGPP1, PRPF3, ZRSR2, PFKL, MUC20, CYBRD1, CCDC112, GADD45B, LHX4, FAXC, SGK1, THY1, TAF13, DGKK, PCDHGB5, PDZD2, MZB1, CLCN1, ADAP1, SORBS2, SCN9A, MYH2, GALNT5, CGAS, SESN2, NPNT, SSTR1, GPR176, KIF9, FHL2, MUC1, LPL, ATG3, MYC, RASGRF2, RAI14, ASB3, NHLRC1, MPZ, DMKN, ZBTB2, LAT2, KLRB1, CLIC1, TUBB3, MGAT4C, LRRN4, STAG3, DAPP1, RND3, ZFY, SPRR2A, EPC1, BICDL1, ABO, LNX1, TRAPPC10, KCNK9, TP53I3, HMX1, STAB2, C1QL2, BDNF, RETREG1, ULBP1, OTUD7B, ZNF622, TRDN, CLDN9, ZNF107, FCRL5, EML6, TAL1, CD55, MYB, ZNF547, TMTC1, ZNF365, GRM3, CEBPD, SPRY3, AASS, ZBED3, COX10, ZC3H12C, BMAL2, CRTC2, ZNF582, OVOL2, CYP27B1, NDUFAF2, HECW1, MTO1, FEM1C, TFCP2L1, LGALS8, CARD11, FOXI3, SIDT1, SLC17A8, BCLAF1, TTC24, SEC62, LTA, RAB27B, DNER, CARS1, SPATC1, BEX2, ART3, RBM42, SQSTM1, ANXA3, SPIB, RNF103-CHMP3, SCUBE2, EPCAM, FGFBP2, LY6G5C, SIAH2, ATXN7L2, BMP6, STK10, CA10, HDAC9, MRAP2, TNFRSF11A, THEM5, LNX2, CMYA5, CHODL, SLC1A5, C9orf152, OSBP2, AKT1S1, ITGA10, CFP, SCN8A, GRM1, ZFP57, RBPJ, GRIA4, ATP6V0E1, TM4SF18, CNR1, CCDC17, AP1M2, SLC6A9, KCND3, GALNT3, SUMO3, TMX1, LIM2, CACNA2D1, ME1, RBBP8NL, SPMAP1, USP12, AGA, BNC2, MROH6, IRF4, NMNAT2, KLHL42, VENTX, FOXD4L4, HLA-C, SYT16, NPIPB2, MLC1, SNTB1, PLAAT3, TRMT61A, RIPK4, TFPI2, UPK2, CAMK2N1, ADGRG2, RAB15, TDRD5, SNX25, MPIG6B, IL11, STAC, PDE3A, SHFL, ZNF726, GCNA, ZNF398, TMEM59L, GNAQ, TRIM69, KLF6, GLS2, HCN1, CPLX2, SLC46A2, EPS15, WDR74, KCNE4, MRPL18, MBNL1, GTF2IRD2B, NDUFV3, C22orf31, ZNF429, KLK14, PHLDA1, BEX1, SF3B4, RUNDC3A, MEX3C, NETO2, EZR, VWA3B, SLX9, LYPLA1, IGSF6, PRMT2, FOXL2NB, BTBD18, CEBPZ, TTBK1, PRG4, YTHDF3, BCL9L, NXPE1, OVGP1, RHOH, SLC19A1, TAF7L, GLP1R, ADAMTSL3, TAF3, ADM2, SFRP5, OCLN, TMPRSS2, RIMS2, RYR2, SCNN1A, PDGFB, GLIS2, EREG, C1QL3, CCDC62, APOM, FAIM, ZYX, DGCR6, CLIC4, TCF7L2, PSD4, MEGF10, PELI2, PIWIL2, GLI1, POLE4, NGEF, GRHL2, NMRK2, VCL, C1orf162, ZNF580, VSTM2A, SPINK4, KLF10, ZFP36, MUC12, ZNF768, N4BP2L1, CHD5, S100A6, NOCT, ASNS, TXK, DNM3, TSPYL4, TLK2, NUDT17, NBPF11, VWDE, MAN1C1, FOXQ1, LUZP2, MYOZ3, LAMB3, BRSK2, ABCA5, TGM1, RAMAC, RAB39A, TCEA1, ZFP3, PBLD, ADAM32, FAM171B, ALOX5, PCDHAC2, KLF9, SLCO4A1, PLXDC2, SGMS1, CYP2S1, C19orf38, INPP1, ZNF84, HERPUD1, RAB13, ANXA8L1, CNDP1, HBEGF, PHF19, OSBPL10, NNAT, DRC1, NR3C1, ANKRD33B, ATP5MG, LONRF2, ZNF502, TFAP2C, PCLO, DDAH1, HEXIM1, SP140, ERVW-1, LASP1NB, PLCD4, CDH26, GJB6, TRIB2, RNF125, COL20A1, ZNF488, SCHIP1, CNKSR2, GCNT7, SLC68A1, MAPKBP1, GFRA1, CHD2, GNG4, BEST3, SDC2, FOXL2, TERF1, MILR1, SPTY2D1, APOB, VGF, PPP2R2B, GALR1, CLDN4, ALDOB, AOC3, CD44, ICA1, ARX, ATP6V1G2, NPC1, RELL2, FOXO4, SPTSSB, RAD9B, JMY, GHRHR, CLDN7, TBC1D8B, UBP1, SERPINB3, EPB41L4B, TBX2, UNC79, ILK, TMEM185A, GNG13, GULP1, HS3ST2, BHLHE41, DDX25, PFN1, IL3RA, STMN3, ACVR1, ZNF490, CADM2, FBLL1, TACSTD2, METRNL, SLC16A9, AQP3, CSTB, SNCAIP, RIPOR2, PHF24, RPS26, SOCS2, GREM2, LAMC2, TMEM43, PHF21B, DBNDD1, CCDC125, ADAM9, EIF4E3, SLC46A1, RNF148, CPEB2, GPRIN3, SIGIRR, SUSD1, RASGEF1B, POU3F4, COBL, SLC7A7, EPS8L2, CHAC1, GPBAR1, RP9, IL18BP, MAP1A, SPEM2, NEFM, MEOX2, PRKAR2B, SLC16A14, RIPK2, HEXB, ALKAL2, SLC44A1, TACR2, NBPF12, PEAK3, MRS2, MT1G, EGR4, TUBA3E, IQSEC2, YPEL5, KRT6A, ZCWPW1, CXCL8, GJD2, PCMT1, ELAVL3, PTP4A1, SBDS, RGS7, FOXL1, CLDN24, PRKD1, PXMP2, RNF144B, NAP1L2, ESR1, TOR1AIP1, UBE2G2, LYG2, SLC35G5, PRDM15, CRYL1, LRRC71, CLDN6, CACNG4, KRTAP10-12, UNC5B, MGAM, RYR3, DIPK2B, PI16, PTGS2, PARM1, ULBP3, PLPPR5, RRN3, ZAN, XKR4, MACC1, GCNT4, LRP2BP, CATSPERD, C1orf210, ZNF430, SNAI1, IDO1, OVOL1, PSMB8, AVIL, RASSF1, ADARB1, ASB15, NDRG1, GLRX2, WDR64, LRTM3, ZNF267, SLC27A2, CAV1, CCDC13, SAMD4A, CIMAP1A, PNLDC1, HLA-DPB1, PCDH19, KCNK1, ITSN2, PCDH15, ARHGAP10, ZNF165, EPHB6, MYD88, CCDC6, C21orf58, KAT6B, APOL1, TMEM178B, ERICH5, PLAAT4, KRT16, DUSP8, URGCP, MYOF, CHMP4C, PROM1, KLK13, CCDC116, KCNN4, MAML2, SGTB, DENND1C, HSPB9, SLC3A1, PILRA, TOB1, NPR3, CNIH4, GALNT9, PKD2L2, FURIN, ZDHHC11B, MMP24, VAMP2, IFIH1, WASL, ALPP, CCDC38, KCNC1, CLIC5, NRP1, WNT16, HRH3, SNCB, ID4, HAVCR2, GIPC2, CLDN3, PRPF18, SLC26A3, LOC102724594, ARC, RAPGEF2, TTC39A, BLTP3A, NTN4, GGN, ST6GALNAC1, HTR7, STMN4, GALNT7, CBS, PLAUR, FOXO1, CLIP1, CNRIP1, GPRC5A, AMER2, GPR75, FTL, LSS, EGR3, CXCR3, SLC6A20, ZBTB21, GUCY2C, ESAM, NALF2, GDAP1, USP6, TPM1, PYCARD, GREP1, PKD1L3, HIC1, DCHS2, ANKRD10, PRRT1, ZNF577, KLF7, TMEM151B, LBH, SERPINB4, FOXG1, SEZ6, TOR4A, IL17D, SLC25A18, UBAP1, TTYH1, DTX3L, SLC7A3, LARP1B, NEXMIF, MPP4, PENK, NTSR1, SMNDC1, LCK, MPPED2, PIWIL4, COL12A1, SLC10A1, DYSF, AMPD1, SLC6A3, IGFBP3, SNX32, KRT7, MCOLN3, EIF4EBP1, SNX9, ZNF614, CMKLR2, TRPM6, MX1, GLRX3, CLMB, PIK3AP1, DEPTOR, MYH7B, GLCCI1, NIPAL2, ATP8A2, STPG4, DAZL, TMED6, MLANA, CELA1, PCDH17, LY6G6C, CD24, SLC6A17, NPIPB5, FOXE1, NDUFA5, PCDHB3, FBXO7, H2BC11, MED10, HERC4, PLEKHA2, PPP1R15A, SYTL2
